Paper: PMC8123450
Gene lists read by software from the paper's tables and supplementary files (Rummagene). Names were converted to human gene symbols, whatever the organism studied; row order is not kept.

Column: ijms-22-04514.nxml--Protein_Symbol
Caption: Function, subcellular location, and tissue expression of these gene products are collectively shown in **Table 4**  Characteristics of proteins affected in the disorders described in this reviewPHKA2PDHA1OTCALAS2ATP7AGLALAMP2IDSABCD1G6PD
Genes (10): ABCD1 ALAS2 ATP7A G6PD GLA IDS LAMP2 OTC PDHA1 PHKA2
